Paper: PMC11628598
Gene lists read by software from the paper's tables and supplementary files (Rummagene). Names were converted to human gene symbols, whatever the organism studied; row order is not kept.

Column: 44321_2024_169_MOESM13_ESM.docx-1-MEP1B
Genes (38): ADIPOQ ANXA8 APOA1 APOB APOC3 BTNL3 CARTPT CHAT CPA1 CPA5 CPS1 CSAG2 CYP3A4 FBN3 FFAR1 GAST GLRA2 GSTA3 HAP1 HTR2C KLK7 LY6D MAG MEP1A MTTP MUC17 NOTUM OVCH2 PHOX2B PRLHR REG4 SLC17A8 SLC26A3 SLC2A2 SLC30A10 SLC7A14 TH VIP
